Paper: PMC8350173
Source: Rummagene, which extracts columns of genes from supplementary tables. Genes are given as human symbols even where the study used another organism, and not in the table's order.

Column: fcell-09-703038.nxml--Unnamed_0
Caption: contrast, PC2 was characterized by variables associated with hypertrophic chondrogenesis: IHH, COL10A1, and ALPL (**Table 3**)  Principal component analysis (PCA) correlation matrixAgeGAGDNAGAGDNAACANCOL1A2COL2A1COL10A1SOX9TGFB1TGFB3TGFB2IHHRUNX2ALPL
Genes (11): ACAN ALPL COL10A1 COL1A2 COL2A1 IHH RUNX2 SOX9 TGFB1 TGFB2 TGFB3

Column: Table_1.DOCX-0-Primer
Caption: was reverse transcribed into cDNA for qPCR analysis using the gene-specific primers listed in **Supplementary Table 1**  Click here for additional data file
Genes (11): ACAN ALPL B2M COL10A1 COL1A2 COL2A1 GREM1 IHH LOX RUNX2 VEGFA
